Paper: PMC6820692
Source: Rummagene, which extracts columns of genes from supplementary tables. Genes are given as human symbols even where the study used another organism, and not in the table's order.

Column: v1.xml-Table_1-Gene
Genes (9): ABCB1, ABCC3, COMT, CYP2B6, CYP3A4, FAAH, OPRM1, UGT1A3, UGT2B7
